Gene lists read by software from the paper's tables and supplementary files (Rummagene). Names were converted to human gene symbols, whatever the organism studied; row order is not kept.

Genes (186): A1BG, ACAT1, ACO2, ACTN1, ACTN2, ADSS1, AFM, AKR1A1, AKR1B1, ALDOA, ANXA6, ASPN, ATP1A1, ATP1B1, ATP2A1, ATP5F1A, ATP5F1B, ATP5F1D, ATP5PD, ATP5PF, AZGP1, BIN1, BPGM, CALR, CASQ1, CASQ2, CD59, CFL2, CKB, CKM, CKMT2, CLEC3B, CNN3, COL12A1, COL14A1, COL15A1, COL1A2, COL6A1, COL6A2, COL6A3, COX4I1, COX5B, COXFA4, CRYAB, CTSD, CYC1, CYCS, DBI, DCN, DECR1, DEFA1, DLAT, DLD, DPT, ECH1, ECHS1, ECI2, EIF5A, ENO3, ENPP6, ETFA, FABP3, FHL1, FMOD, FN1, GOT1, GOT2, GPI, GPX3, GSTM1, GSTM2, H3-3B, HADH, HIBADH, HSPA5, HSPD1, HSPE1, HSPG2, IDH2, IGL, IQGAP1, KERA, KNG1, LAP3, LCN1, LDB3, LDHA, LDHB, LTF, LUM, MB, MDH1, MDH2, MSN, MYBPC1, MYH1, MYH11, MYH13, MYH15, MYH2, MYH7, MYH7B, MYH9, MYL1, MYL10, MYL11, MYL2, MYL3, MYL4, MYL6B, MYOM1, NDRG2, NDUFA11, NDUFA5, NDUFAB1, NDUFB10, NDUFB7, NDUFS3, NDUFS8, NDUFV2, NEB, OGDH, OXCT1, P4HB, PADI2, PARK7, PDIA3, PDLIM5, PEBP1, PFKM, PGAM2, PGD, PGK1, PGM1, PIP, PKM, PRDX3, PRELP, PSMA2, PSME2, PVALB, RAD23A, RAN, RNH1, RSU1, S100A11, S100A8, SDHB, SERPIND1, SERPINF1, SERPING1, SLC25A11, SLC25A3, SLC25A4, SLC2A1, SOD1, SOD2, SPTBN1, SRL, STOM, SUCLG1, TGFBI, THBS4, TLN1, TNNC1, TNNC2, TNNI1, TNNI2, TNNT1, TNNT3, TNXB, TPI1, TPM1, TPM2, TPM3, TPPP3, TRIM72, TTN, UQCRB, UQCRC1, UQCRC2, UQCRFS1, VDAC1, VDAC2, VDAC3, VTN
Column: iovs-57-11-42_s03.xlsx-Sheet1-Unnamed_1
Caption: collagen VI (alpha 2) was increased with borderline significance in that set of experiments (**Supplementary Table S3**)  Click here for additional data file

Genes (240): A1BG, ACAT1, ACO2, ACTN2, ADSS1, AFM, AKR1B1, ALDH5A1, ALDOA, ANXA4, ANXA6, AOC3, ATIC, ATP1A1, ATP1B1, ATP2A1, ATP2A2, ATP5F1B, ATP5PD, ATP5PF, BANF1, BCAM, BIN1, CA3, CALU, CASQ1, CASQ2, CAVIN1, CCT8, CD40LG, CES1, CFL2, CISD1, CKB, CKM, CKMT2, CLEC3B, CLU, COL12A1, COL1A1, COL1A2, COL6A2, COL6A3, COX4I1, COX5A, COX5B, COX6B1, COXFA4, CRYAB, CS, CSRP3, CTSD, CYB5R3, CYC1, CYCS, DBI, DCN, DCXR, DECR1, DLAT, DLD, DLST, DPYSL3, DUSP3, ECH1, ECHS1, ECI1, ECI2, EEF1A2, ENO1, ENO3, ENPP6, EPHX1, ESD, ETFB, FAM162A, FH, FHL1, FHL3, FKBP3, FLNA, FLNC, FMOD, FN1, GLO1, GLUD1, GOT1, GPD1, GPD1L, GPI, H1-0, H3-3B, HADH, HADHB, HAGH, HDHD2, HINT1, HNRNPM, HSD17B12, HSP90AB1, HSP90B1, HSPA2, HSPA5, HSPA9, HSPB2, HSPB6, HSPD1, HSPE1, HSPG2, IDH2, IDH3A, IGL, IMMT, IMPA1, IQGAP1, KERA, KGD4, KRT1, KRT2, KRT9, LAMA2, LAMB2, LCN1, LDB3, MAOB, MARCKS, MBP, MDH1, MDH2, ME2, MECP2, MFAP4, MGST3, MPZ, MYBPC1, MYH1, MYH13, MYH2, MYH7, MYH7B, MYH9, MYL1, MYL11, MYL2, MYL3, MYL4, MYL6B, MYOT, NACA, NDUFA11, NDUFA7, NDUFA8, NDUFB10, NDUFS3, NDUFS5, NDUFV1, NIPSNAP2, NIPSNAP3B, NOL3, NUCLEOLIN, OLFML3, OXCT1, PARK7, PARVA, PDHA1, PDHB, PDLIM3, PDLIM5, PDLIM7, PEBP1, PGAM2, PGD, PGK1, PGM1, PGM5, PGP, PHB1, PHGDH, PKM, PLS3, PPIF, PRDX1, PRDX3, PRELP, PSMA6, PSMC2, PVALB, QDPR, RBP4, RHOA, RPN1, RPS3A, RSU1, RTN4, S100A10, S100A6, SAA1, SDHA, SDHB, SDHC, SERPINF2, SET, SLC25A11, SLC25A3, SLC25A4, SLMAP, SOD1, SOD2, SPTBN1, SRL, SRSF1, SSBP1, SUCLG1, TNNC1, TNNC2, TNNI1, TNNI2, TNNT3, TNXB, TPI1, TPM1, TPM2, TPM3, TPP1, TRIM72, TTN, TUBA1C, TUBA4A, TUBB, UQCRB, UQCRC1, UQCRC2, UQCRFS1, VAPB, VDAC1, VDAC2, VTN, WARS1, YWHAB, YWHAG
Column: iovs-57-11-42_s04.xlsx-Sheet1-Unnamed_1
Caption: annexin, calmodulin, caveolin, dermatopontin, gelsolin, laminin, nidogen, peroxiredoxin, and many others (Supplementary Tables S3, **S4**)  Click here for additional data file

Genes (150): A1BG, ACADSB, ACAT1, ACO2, ACTN2, ADH1B, AFM, AK3, AKR1B1, ALDOA, ANXA1, ANXA6, ASPN, ATP1A1, ATP1B1, ATP2A1, ATP2A2, ATP5F1A, ATP5F1B, ATP5PD, ATP5PO, AZGP1, BIN1, CA3, CALM2, CASQ1, CASQ2, CKB, CKM, CKMT2, CLIC1, CLU, COL12A1, COL1A1, COL1A2, COX4I1, COX5B, COXFA4, CRAT, CRYAB, CS, CTSD, CYCS, DCN, DECR1, DLD, DLST, DMD, ECH1, ECHS1, ECI1, EEF1A2, ENO3, EPB42, ETFA, FABP3, FGG, FH, FHL1, FLNC, FMOD, GOT1, GOT2, GPI, GPX3, HBG1, HBG2, HRC, HSPA2, HSPA5, HSPA8, HSPA9, HSPD1, HSPE1, IDH2, IDH3A, IMPA1, JCHAIN, KLHL41, LACRT, LDB3, LDHB, MB, MDH1, MDH2, MGST3, MPZ, MT1G, MYBPC1, MYH1, MYH13, MYH15, MYH2, MYH4, MYH7, MYH7B, MYL1, MYL11, MYL3, MYL4, MYL6B, NDUFS3, NDUFV1, NDUFV2, NEFM, NIPSNAP3B, NME1-NME2, PDLIM5, PEBP1, PFKM, PGAM2, PGK1, PIP, PKM, PRDX3, PRDX5, PRELP, PVALB, S100A1, S100A4, SCGB2A1, SDHA, SDHB, SDHC, SERPINF1, SERPINF2, SERPING1, SOD2, SRL, TALDO1, THBS4, TNNC1, TNNC2, TNNI2, TNNT3, TNXB, TPI1, TPM1, TPM2, TPM3, TTN, TUBA4A, UQCRB, UQCRC1, UQCRC2, UQCRFS1, VDAC1, VDAC2, VDAC3, VTN
Column: iovs-57-11-42_s05.xlsx-Sheet1-Unnamed_1
Caption: calmodulin, caveolin, dermatopontin, gelsolin, laminin, nidogen, peroxiredoxin, and many others (Supplementary Tables S3, S4, **S5**)  Click here for additional data file

Paper: PMC5080916
